Paper: PMC11452719 (part 2 of 4)
Source: Rummagene, which extracts columns of genes from supplementary tables. Genes are given as human symbols even where the study used another organism, and not in the table's order.

Column: 41467_2024_52943_MOESM11_ESM.xlsx-novel_miRNA_and_its_target_gene-target_gene
Genes (1372): A1CF, AAK1, AASS, ABAT, ABCA13, ABCB5, ABCC5, ABCE1, ABHD2, ACP7, ACRBP, ACVR1B, ADAM11, ADAM23, ADAMTS4, ADAMTS8, ADGRB2, ADGRL1, ADGRL3, ADIPOR2, ADRA1A, ADRB2, AFF2, AGAP2, AGBL1, AGPAT1, AGTR1, AHCTF1, AJUBA, AK4, AKAP19, AKAP3, AKIRIN2, AKR1B1, AKT1, ALG10B, ALOX15B, ALX3, AMACR, AMD1, AMIGO1, ANKRD12, ANKRD17, ANKRD26, ANKRD42, ANKRD52, ANKS1A, ANKS6, ANP32A, ANP32B, AP3M2, AP4E1, APH1A, APOOL, APPBP2, APPL1, ARB2A, AREL1, ARF3, ARFGEF2, ARFGEF3, ARHGAP21, ARHGEF28, ARHGEF5, ARHGEF6, ARHGEF9, ARID1A, ARID4B, ARIH2, ARL5B, ARMC3, ARMC9, ARRB1, ASB14, ASIC2, ASPH, ASPNAT, ASTN1, ATF7, ATF7IP, ATG2A, ATG7, ATP11A, ATP11C, ATP1A2, ATP2A2, ATP2B4, ATP6V0D1, ATP7A, ATP8B4, ATXN1, ATXN7, AXIN2, BAALC, BACH2, BAZ1B, BAZ2A, BBIP1, BBLN, BBOX1, BBS1, BCAP29, BCAT1, BCL11B, BCL2L1, BCL6, BCO2, BCORL1, BEND4, BEND6, BEST1, BICD1, BIN3, BLTP3A, BLZF1, BMP7, BRD3, BRD8, BRWD3, BTBD3, BTBD7, BTRC, C11orf68, C12orf43, C17orf58, C18orf63, C19orf44, C1QL1, C1orf226, C1orf94, C2orf68, C2orf69, C4orf33, C4orf46, C5orf24, C6orf120, C9orf40, CA5B, CABIN1, CACFD1, CACHD1, CACNA1E, CADM3, CALCRL, CALML4, CAMK1D, CAMKK1, CAMSAP2, CAPRIN1, CASKIN1, CASP2, CASQ2, CASTOR2, CASZ1, CAV2, CAVIN2, CBFA2T2, CBFA2T3, CBX3, CBX5, CC2D2B, CCBE1, CCDC141, CCDC142, CCDC177, CCDC186, CCDC85C, CCL22, CCNT1, CCNYL1, CCSER1, CCT7, CD226, CD24, CD247, CD300LG, CD40LG, CD47, CD84, CD86, CDC26, CDC42SE1, CDCA8, CDH16, CDH24, CDK14, CDK18, CDK19, CDKL2, CDKN2AIP, CDKN2B, CDON, CELF2, CEMIP, CEMP1, CENPQ, CEP170, CEP20, CERT1, CFAP141, CFAP69, CFAP90, CHGB, CHIC1, CHRNA3, CHST7, CHURC1-FNTB, CIAO1, CILK1, CIT, CLDN1, CLDN22, CLEC4D, CLINT1, CLIP2, CLSTN2, CLVS1, CLVS2, CMAS, CMIP, CMPK2, CMTM2, CNBD2, CNDP1, CNGA3, CNIH1, CNKSR3, CNOT2, CNOT6L, CNR1, CNTN4, CNTNAP5, COIL, COL11A1, COL23A1, COL27A1, COMMD3, COMMD8, COPS3, COPS7B, COPZ1, COX7B2, CPEB2, CPEB3, CPPED1, CPSF4, CRB3, CREBBP, CRTAC1, CRYBG1, CSMD3, CSNK1G2, CSNK1G3, CTDSPL2, CTNNA3, CTPS1, CTSV, CYB5B, CYBRD1, CYP2U1, CYP46A1, CYTH1, DAB2IP, DAGLA, DAZAP1, DBT, DCAF4, DCAF7, DCC, DCDC2, DCHS2, DCP1A, DCT, DCTN2, DCTN3, DCUN1D1, DCUN1D4, DDHD1, DDX42, DDX50, DEDD2, DEFB118, DENND11, DENND1A, DENND3, DEPDC1, DERL3, DGAT1, DGKH, DHFR, DHFR2, DIAPH2, DIP2B, DISC1, DKC1, DLC1, DLD, DLG2, DLK1, DLL4, DMRT2, DMWD, DMXL1, DNAJA2, DNAJC24, DNAJC27, DNAJC5B, DNAL1, DNALI1, DNM3, DNMT1, DNMT3A, DOCK3, DOK6, DORIP1, DR1, DSC2, DTNA, DUSP14, DYRK1A, E2F5, E2F7, EDNRA, EEF2K, EEF2KMT, EHD2, EIF2AK1, EIF2S2, EIF3A, EIF4B, EIF4E, EIF4G2, EIF5AL1, ELFN2, ELMOD2, ELP3, ELP4, EMC4, EML1, EMSY, ENAM, ENPP4, ENTPD1, EP300, EPHA8, EPM2AIP1, EPSTI1, ERAP2, ERGIC1, ERVW-1, ESR2, ESRP1, EYA2, F11R, F2RL2, F2RL3, FAF2, FAM193A, FAM53C, FAM89A, FAM91A1, FARP2, FAT4, FAXDC2, FBXL14, FBXL20, FBXO27, FBXW11, FCHSD1, FEM1A, FER1L5, FGD6, FGFR2, FIGN, FLG2, FLRT3, FMN1, FMNL2, FMNL3, FMO5, FMOD, FMR1, FNDC3B, FNTA, FNTB, FOXF2, FOXG1, FOXN3, FPGT, FSD1L, FUBP3, FUT9, FXR2, FZR1, GAB1, GABARAP, GABRA1, GABRB2, GALNT11, GALNT13, GALNT15, GALNT7, GAREM1, GARIN2, GAS7, GATAD2B, GATM, GCA, GCM1, GDNF, GFPT1, GGA2, GGA3, GGACT, GJA1, GLIPR1, GLIS2, GLIS3, GLRX, GLUL, GLYAT, GMEB2, GNAI3, GNAL, GNAO1, GNG13, GNG5, GNPTAB, GNRHR, GNS, GOLGA8J, GOLGA8R, GOLGB1, GPALPP1, GPATCH3, GPC6, GPM6A, GPR137C, GPR143, GPR158, GPR180, GPR26, GPR84, GRAMD1B, GRIN1, GRIN2D, GRIN3A, GRP, GSPT1, GSPT2, GYPA, H2AP, H2AZ2, HAPSTR1, HAS2, HCAR2, HCAR3, HCFC2, HECA, HEG1, HELZ, HEMK1, HEPHL1, HEXIM1, HIF1AN, HINT3, HIVEP1, HMGA1, HMGB1, HNRNPUL2, HOXA1, HOXA3, HOXA4, HOXA9, HOXB7, HOXD9, HR, HS3ST3B1, HSCB, HSD17B13, HSF5, HSPA5, HTR2C, HTR3A, HTR4, HYCC2, HYDIN, ICAM4, IDH3A, IFI35, IFI44L, IFT74, IGDCC4, IGF1, IGF1R, IGF2BP1, IGFL1, IKZF3, IKZF5, IL23A, IL31RA, IL6ST, IL7, ILDR1, ILDR2, IMMT, IMPG2, INA, ING1, INO80D, INPPL1, INSIG1, INTU, IQCK, IQGAP3, IQSEC3, IRAK1BP1, IREB2, IRS1, ISL1, ISM1, ISY1-RAB43, ITCH, ITGA2, ITGA2B, ITGA5, ITGB8, JAGN1, JAZF1, JMY, JPH3, KCMF1, KCNAB3, KCND2, KCNE3, KCNIP1, KCNJ15, KCNJ6, KCNN1, KCNN3, KCTD18, KCTD7, KDELR1, KDELR2, KDF1, KDM2A, KDM4C, KDM8, KHDRBS2, KIAA0586, KIAA1217, KIAA1549, KIF11, KIF13A, KIF15, KIF17, KIF21B, KIF3C, KIRREL3, KIT, KITLG, KLF12, KLF8, KLF9, KLHL29, KLHL3, KLHL31, KLHL9, KLRD1, KLRG1, KMT2A, KMT2C, KPNA1, KPNA3, KPNA4, KPNA6, KPRP, KPTN, KRAS, KRIT1, KRT12, KRT78, KSR1, L1TD1, LAMC1, LAMP2, LARP4B, LDLRAD2, LEP, LEPR, LETMD1, LGI2, LGSN, LHPP, LHX6, LHX8, LIAS, LIFR, LILRA1, LIN28B, LIN7C, LINGO2, LINGO4, LIX1, LMAN2, LMAN2L, LMBRD2, LMCD1, LONRF1, LOXL3, LPAR1, LRCH1, LRP1, LRRC66, LRRC8C, LRRC8D, LRRIQ1, LSMEM1, LTBP1, LY6G5C, LYPD8, LYRM4, LYRM7, LYVE1, LZTS3, MAB21L1, MAF, MAF1, MAGED2, MAML1, MAN1A2, MAP1B, MAP2, MAP3K20, MAP7, MAPK1, MAPK10, MAPK13, MAPK6, MAPK8IP3, MARCHF8, MAST3, MBD1, MBLAC2, MBNL3, MBOAT2, MCF2L, MCIDAS, MCPH1, MCU, MDFIC, MEAF6, MECP2, MED13L, MED20, MED31, MEF2C, MEGF6, MEGF9, MEIS1, MEIS2, MEOX1, METTL15, MFAP3L, MFRP, MFSD8, MGA, MICALL1, MID1, MIEN1, MIPOL1, MKI67, MKNK2, MLANA, MLX, MLXIP, MMAA, MMACHC, MMS22L, MOB3C, MPZL2, MRPL19, MRPL35, MRPL53, MSI2, MSRB3, MTARC1, MTCL2, MTERF1, MTF1, MTG1, MTM1, MTMR2, MTMR6, MTSS1, MTTP, MTUS1, MXD3, MXI1, MYADM, MYCBP, MYH10, MYL1, MYRF, MYT1L, N4BP1, NAA25, NAIP, NALF2, NAMPT, NAPEPLD, NAV1, NCAPH, NCBP3, NDOR1, NDUFAF3, NECTIN1, NECTIN3, NEDD9, NEGR1, NEK1, NETO1, NETO2, NF1, NFASC, NFAT5, NFX1, NHLRC1, NIPAL1, NKIRAS1, NLN, NME6, NME7, NOL9, NOS1, NPHP3, NPTX1, NPY1R, NRIP3, NSL1, NT5C2, NTM, NTNG1, NTRK2, NUCKS1, NUDT12, NUDT5, NUFIP2, NUMB, NUP62, NUS1, NXPE3, NXPH2, NYAP2, OGDH, OGN, OGT, ONECUT2, OPALIN, OPRL1, OPRM1, OSBP2, OSBPL8, OSMR, OXSR1, P2RY2, PABIR1, PABPC4L, PACSIN1, PAFAH1B2, PAK3, PALM2AKAP2, PAPOLB, PAQR8, PARM1, PARP3, PARP8, PARP9, PARVA, PAX4, PAX9, PBLD, PBX2, PCDH11X, PCDH11Y, PCDH15, PCDH17, PCDH8, PCDHB16, PCGF3, PCLAF, PCNP, PCSK5, PCYT2, PDCD1LG2, PDE1A, PDE2A, PDE5A, PDGFRB, PDPR, PDZD2, PDZD7, PEA15, PEAK1, PEG10, PELI1, PEX5L, PFN2, PGPEP1, PGPEP1L, PGRMC1, PHACTR2, PHB1, PHF1, PHF12, PHF6, PHLDA2, PHTF2, PIANP, PIAS2, PIGZ, PIK3CA, PIK3R1, PIK3R2, PIM2, PIP4K2A, PIP4K2B, PIP5K1C, PITPNC1, PITPNM2, PKIA, PLA2G4E, PLAGL2, PLCB1, PLCG1, PLCH1, PLEKHA1, PLEKHF2, PLEKHJ1, PLOD1, PLP1, PLPPR2, PLSCR1, PLSCR3, PLXDC2, PLXNA2, PML, PNMA5, PNP, PNRC2, POFUT3, POLA1, POLDIP3, POLH, POLR1G, POLR3G, POTEF, POTEM, PPARA, PPARGC1A, PPARGC1B, PPM1A, PPM1H, PPP1R15B, PPP1R16B, PPP1R7, PPP1R9B, PPP3R1, PPP4R2, PPP6R3, PPT1, PRDM16, PRDM2, PRDM5, PRELID3B, PRELP, PRIMA1, PRKAA1, PRKACB, PRKAG2, PRKCB, PRKCE, PRKCH, PRKD3, PRKG1, PRMT3, PROM2, PROS1, PROX1, PRP4K, PRR14L, PRRX1, PRTG, PRUNE2, PRX, PSEN2, PSG1, PSMA5, PSMB5, PSMD14, PTBP3, PTGDR2, PTGER2, PTGIS, PTGR3, PTHLH, PTOV1, PTPN18, PTPN3, PTPN4, PTPRD, PTPRM, PTPRZ1, PTS, PUM2, PURB, PXMP4, PYDC1, QRICH1, QSER1, QTRT2, RAB10, RAB1B, RAB2A, RAB3B, RAB3D, RAB43, RAB5C, RAB7A, RAB9A, RABGGTB, RAD18, RAD51B, RAD54B, RANBP10, RANGRF, RAP1A, RAP1B, RAPGEF2, RASA4B, RASGEF1A, RAVER1, RBBP8, RBFOX2, RBM12, RBM38, RBMS1, RBMS3, RBMXL3, RBP5, RCSD1, RD3L, REEP1, REG3G, RERE, RFX7, RGS7, RHEB, RHOBTB1, RHOQ, RHOV, RIC3, RIMKLB, RIMS1, RIMS3, RIMS4, RMDN2, RMND5B, RMP64, RNASE1, RNF121, RNF145, RNF146, RNF152, RNF170, RNF180, RNF214, RNF38, RNLS, RNPEPL1, ROBO2, ROCK2, RORA, RORB, RPRD2, RPS29, RPS6KA5, RRAGA, RRM2B, RRS1, RTKN2, RUNDC1, RUNDC3A, RUNDC3B, RUNX1T1, SALL4, SAMD8, SAT1, SCLY, SCMH1, SCN1A, SCN2B, SCNN1A, SCRG1, SCRIB, SCRN1, SCUBE3, SDK1, SDK2, SEC22B, SEC22C, SEC23B, SEMA4B, SEMA4C, SEMA4F, SEMA5A, SEPTIN1, SEPTIN6, SEPTIN7, SERINC5, SERP1, SERTAD2, SESTD1, SETD9, SFMBT2, SGCD, SGCZ, SH2D4B, SH3BP2, SH3TC2, SHANK3, SHCBP1, SHISA6, SHISA7, SHISA9, SIDT2, SIX2, SIX3, SIX4, SKA1, SLC10A7, SLC16A14, SLC16A7, SLC17A6, SLC17A8, SLC18A2, SLC24A2, SLC25A13, SLC25A23, SLC26A9, SLC2A12, SLC2A13, SLC2A8, SLC30A5, SLC30A9, SLC35A4, SLC35E3, SLC36A4, SLC37A1, SLC39A3, SLC45A2, SLC4A8, SLC6A15, SLC6A17, SLC6A2, SLC6A6, SLC8A3, SLC9A2, SLCO5A1, SMAD4, SMAD5, SMAD7, SMAP1, SMARCD2, SMC1B, SMNDC1, SNAP29, SNED1, SNPH, SNX17, SNX2, SNX27, SNX29, SORL1, SORT1, SOWAHA, SOX10, SOX5, SP100, SPACA1, SPACA9, SPAG16, SPAST, SPATA16, SPEG, SPINK2, SPMAP1, SPPL2B, SPPL2C, SPR, SPRN, SPRR2G, SPRY1, SPRY2, SPRY3, SPRY4, SPSB4, SPTB, SPTY2D1, SREK1, SRF, SRP9, SRPRA, SRPX, SRRM4, SRSF10, SRSF11, SRSF12, SRSF3, ST3GAL5, ST7, ST8SIA4, STAG1, STAMBP, STARD13, STEAP2, STK17B, STK35, STK4, STK40, STN1, STON2, STRADB, STRN, STRN4, STUM, STX1A, SUCLG2, SYAP1, SYCP3, SYNCRIP, SYNDIG1L, SYNE1, SYS1, SYT1, SYT14, SYT4, SZRD1, TAGAP, TANC1, TANGO2, TBC1D7, TBCK, TBKBP1, TBL1XR1, TBP, TBR1, TCF4, TCF7L2, TCTN1, TDP1, TDRD6, TECPR2, TENM4, TET1, TET2, TEX261, TEX264, TFCP2, TFF3, TFPI2, TGFBR1, TGFBRAP1, THAP1, THAP6, THAP9, THBD, THOC2, THRA, THRB, THRSP, THSD7A, TICAM2, TIGAR, TIGIT, TINF2, TIPRL, TJP1, TLCD4, TLN2, TM9SF4, TMC1, TMCC1, TMCO1, TMED7, TMED7-TICAM2, TMEFF2, TMEM107, TMEM123, TMEM178B, TMEM229A, TMEM243, TMEM38B, TMEM60, TMEM65, TMEM79, TMEM86A, TMEM91, TMPO, TMPPE, TMTC2, TNNT1, TNRC6B, TOMM20, TOMM70, TOPBP1, TOX2, TP53INP1, TPBGL, TPK1, TPP1, TPRG1L, TRAF3, TRAF3IP2, TRAK1, TRIM13, TRIM14, TRIM26, TRIM71, TRIO, TRIQK, TRNP1, TRNT1, TRPC3, TRPC5, TRPC5OS, TRUB2, TSEN2, TSHZ2, TSLIG1, TSNAX, TSPAN18, TSPAN7, TSTD2, TTC23, TTLL7, TUBB1, TUBD1, TUBGCP3, TVP23C-CDRT4, TXLNG, TYW1, TYW3, UBA3, UBE2G1, UBE2Q1, UBE2Q2, UBE2QL1, UBE2R2, UBE2Z, UGT2B28, UGT2B4, UHMK1, UNC13C, UNC5D, UNC79, UNC80, UNKL, UQCC6, URB1, USP13, USP38, USP49, USP7, UTP15, VAMP2, VAMP7, VASN, VDAC2, VPS26B, VPS72, VPS8, VSTM4, VTCN1, VTI1A, VWC2, WAC, WDFY3, WDR48, WIPF1, WNK2, WNT10B, WNT4, WNT9B, XIRP1, XKR4, XPR1, XRN1, XYLB, YAF2, YBX1, YKT6, ZBBX, ZBED8, ZBTB34, ZBTB4, ZBTB43, ZBTB44, ZBTB5, ZBTB8A, ZC3H12B, ZCCHC24, ZDHHC15, ZDHHC21, ZDHHC3, ZDHHC9, ZEB1, ZER1, ZFAND5, ZFHX3, ZFR, ZFX, ZHX3, ZIC4, ZIC5, ZIK1, ZNF10, ZNF14, ZNF140, ZNF211, ZNF223, ZNF230, ZNF235, ZNF236, ZNF24, ZNF275, ZNF302, ZNF365, ZNF367, ZNF37A, ZNF385B, ZNF451, ZNF480, ZNF513, ZNF516, ZNF568, ZNF585A, ZNF587, ZNF592, ZNF609, ZNF622, ZNF644, ZNF655, ZNF703, ZNF710, ZNF749, ZNF763, ZNF764, ZNF784, ZNF792, ZNF805, ZNF816-ZNF321P, ZNF829, ZNF83, ZNRD2, ZRANB1, ZSCAN18, ZSCAN29, ZSCAN30, ZSWIM1, ZXDC, ZYG11B

Column: 41467_2024_52943_MOESM13_ESM.xls-fig2b-Gene
Genes (8): CYP19A1, GATA2, GATA3, GCM1, NANOG, PDGFRA, SOX17, SOX2

Column: 41467_2024_52943_MOESM13_ESM.xls-fig5c_5d-ID
Genes (1741): AAK1, AARS2, ABCB6, ABCC10, ABCG2, ABHD2, ABHD3, ABHD4, ABHD6, ABR, ABT1, ACACA, ACADS, ACADVL, ACLY, ACO1, ACO2, ACOT7, ACSL1, ACSL3, ACTB, ACTG1, ACTN1, ACTN4, ACVR1B, ADAM15, ADAM19, ADAM9, ADAMTS1, ADAMTS9, ADAMTSL1, ADAMTSL3, ADAP1, ADCY9, ADD1, ADGRL2, ADK, ADNP, ADTRP, AEBP2, AFAP1L1, AFDN, AFF4, AFMID, AGFG1, AGFG2, AGL, AGO1, AGPAT5, AHCYL1, AHNAK, AIF1L, AIFM1, AJUBA, AK4, AKAP1, AKAP11, AKAP12, ALDH1A1, ALDH1B1, ALDH2, ALDH3A2, ALDH4A1, ALKBH5, ALOXE3, ALS2, AMOTL1, AMT, ANKHD1, ANKRD11, ANKRD6, ANKS1A, ANLN, ANO6, ANP32B, ANP32E, ANXA11, AP1M1, AP1S1, AP2A1, AP2M1, AP3D1, APELA, APLP2, APMAP, APPL1, APRT, ARAF, ARAP2, ARFGEF1, ARFGEF3, ARGFX, ARHGAP24, ARHGAP26, ARHGAP42, ARHGAP8, ARHGDIA, ARHGEF10, ARHGEF12, ARHGEF26, ARID1A, ARID3A, ARID4A, ARID4B, ARK2N, ARL13B, ARL8B, ARRB1, ASAP1, ASAP2, ASH2L, ATAD2, ATG101, ATG13, ATG14, ATG16L1, ATOSA, ATOSB, ATP11A, ATP11C, ATP12A, ATP1B1, ATP5F1B, ATP5MC1, ATP5MC2, ATP5MF, ATP5MG, ATP6V0B, ATP6V1A, ATP6V1C2, ATP7B, ATP8A1, ATP8B1, ATP8B2, AXIN2, B2M, B3GNT5, B3GNT7, B4GALNT3, B4GALT4, B4GALT5, BAALC, BACH1, BAG6, BAZ1A, BAZ2A, BCKDK, BCL9, BCL9L, BCOR, BEND4, BEX3, BHLHE40, BICC1, BICD1, BIN1, BLCAP, BLOC1S3, BLTP1, BMP2, BMPR1A, BNIP2, BNIP3L, BPNT2, BRAP, BRD2, BRD3, BRD4, BRMS1L, BRPF3, BRWD1, BTG1, BTLA, BTN2A1, BZW1, C12orf60, C12orf75, C1GALT1, C1orf210, C1orf52, C21orf91, C2orf69, CA12, CA2, CAB39, CACHD1, CACNA1H, CACNA2D1, CACNA2D2, CACUL1, CADM1, CALB1, CALD1, CALM2, CALN1, CAMK2A, CAMK2D, CAMKV, CAMSAP1, CAMSAP2, CAND1, CANX, CAPN1, CAPN2, CAPN5, CAPRIN2, CAPZA1, CASK, CASP10, CASP2, CASP8, CAV1, CBFA2T2, CBLB, CBLN1, CBX2, CBX5, CC2D1B, CCDC15, CCDC167, CCDC25, CCDC80, CCDC82, CCDC88A, CCND1, CCND2, CCND3, CCNE2, CCNG1, CCNJ, CCNY, CCR7, CCSAP, CD24, CD274, CD276, CD36, CD44, CD47, CD55, CD83, CDC25B, CDC42EP4, CDC42SE1, CDCA7L, CDH1, CDH11, CDH2, CDH3, CDHR1, CDK12, CDK16, CDK6, CDKN1C, CDKN2AIP, CDO1, CDR2L, CDV3, CDX2, CEACAM1, CEACAM6, CEBPA, CEBPB, CEBPD, CELF2, CENPM, CENPV, CEP85L, CEP97, CERS4, CES2, CFAP58, CFAP97, CFLAR, CGN, CGREF1, CHAC1, CHAF1A, CHAMP1, CHCHD3, CHD4, CHD7, CHMP4C, CHST2, CHST8, CHUK, CIC, CITED2, CLCN4, CLCN5, CLDN4, CLEC10A, CLIP4, CLK4, CLMP, CLOCK, CLTC, CMBL, CMTM4, CMTM7, CNDP2, CNEP1R1, CNIH3, CNIH4, CNN3, CNOT1, CNOT6L, CNRIP1, CNTN4, COBL, COG5, COL21A1, COL27A1, COL4A1, COL4A2, COPA, CORO2A, COTL1, CPEB1, CPEB2, CPEB4, CPS1, CPSF4, CR2, CREB3L1, CREB5, CREBL2, CREBZF, CRIPT, CRIPTO, CRKL, CRLS1, CRTC3, CRYBG1, CSK, CST3, CSTB, CSTF2, CTDSPL, CTH, CTSC, CUL2, CUX1, CXADR, CXCR5, CXXC1, CYB561D2, CYB5R1, CYFIP1, CYLD, CYP19A1, CYRIA, CYTH1, DAAM1, DAAM2, DAB2, DAG1, DARS1, DAZAP2, DBN1, DBR1, DCAF1, DCAF4L1, DCAF5, DCDC2, DCLK2, DCLRE1B, DCP1A, DCP2, DCTN1, DDA1, DDHD1, DDIAS, DDIT4, DDT, DDX3X, DDX4, DDX5, DEDD2, DEF8, DENND2C, DGKE, DHCR24, DHCR7, DHTKD1, DIAPH1, DIAPH2, DIP2B, DIP2C, DIRAS3, DIS3L, DKC1, DLG5, DLGAP4, DLX3, DLX5, DNAAF9, DNAJB9, DNAJC13, DNAJC22, DNAL1, DNM3, DNMT3B, DOLPP1, DOT1L, DPP3, DPP4, DPPA3, DPPA4, DPYSL3, DSC2, DSEL, DSG2, DSP, DST, DUSP1, DUSP10, DUSP16, DUSP18, DUSP19, DUSP6, DVL3, DZIP1, E2F8, EBF1, EBF2, ECE1, ECHDC2, ECI2, EDNRB, EEF1AKMT2, EEF1G, EEIG2, EGFLAM, EGLN3, EHD4, EIF1AD, EIF2AK1, EIF2B5, EIF4E1B, EIF4EBP1, EIF4EBP2, EIF4G3, EIF5, EIF5A2, ELF3, ELK3, ELOVL1, ELOVL4, ELOVL5, ELOVL6, EMC1, ENAH, ENPP1, ENTPD6, ENTREP1, EPAS1, EPB41L5, EPCAM, EPHB1, EPHB4, EPM2AIP1, EPN2, ERBB4, ERF, ERG28, ERO1B, ERRFI1, ERVH48-1, ERVW-1, ESCO2, ESRRG, ESS2, ETNK2, ETV1, ETV3, ETV4, ETV5, EXOC7, EXPH5, EXTL3, EZHIP, EZR, F3, FAAP100, FABP7, FADS1, FAF1, FAHD1, FAM107B, FAM117B, FAM120A, FAM13A, FAM174B, FAM193B, FAM76A, FASN, FBLN1, FBLN5, FBXL20, FBXO31, FBXO33, FBXW7, FDFT1, FDX1, FERMT2, FEZ2, FGA, FGF14, FGFR1, FGFR2, FGFR4, FHDC1, FIGN, FILIP1, FKBP4, FLII, FLNA, FLNB, FLOT2, FLRT3, FMN1, FMNL2, FNBP1, FNBP4, FNDC3A, FOLR1, FOSL2, FOXK2, FOXM1, FOXN2, FOXN3, FOXP1, FRG2C, FRMD3, FRMD6, FRS2, FRZB, FSCN1, FST, FSTL1, FUCA2, FUT8, FYTTD1, FZD4, FZD5, G3BP1, G6PC3, GAB1, GABBR1, GABBR2, GADD45G, GADD45GIP1, GALE, GALNT10, GALNT2, GALNT7, GAPVD1, GAS6, GATA2, GATA3, GATA4, GCLM, GCNT1, GCNT2, GDAP1, GEMIN5, GFRA2, GGA2, GGACT, GGCT, GHITM, GIGYF1, GIT2, GJA1, GJA5, GJC1, GLDC, GLRX, GLRX5, GLUD1, GLUL, GM2A, GMFB, GNA14, GNAI1, GNAS, GNE, GNG12, GNPDA1, GNPDA2, GNS, GOLGA3, GOLIM4, GPC3, GPC4, GPI, GPLD1, GPR108, GPR176, GPRC5B, GPT2, GRAMD1B, GRAMD2A, GRAMD2B, GRB10, GRB2, GREB1L, GREM2, GRHL1, GRHL3, GRK3, GSE1, GSK3B, GSKIP, GSN, GSR, GSTM3, GTF2A1L, GTF3C1, GTPBP1, GTSF1, GUCD1, H3-3B, HADHA, HAND1, HAPLN1, HAPSTR1, HARS2, HAS2, HBP1, HDAC5, HDAC9, HDDC2, HDGF, HDLBP, HERC3, HERPUD1, HEY2, HIC2, HIF1A, HIPK2, HIPK3, HMGA1, HMGCR, HMGN3, HMOX1, HNF1B, HNRNPH2, HOOK2, HOXA7, HPGD, HPS5, HRK, HS3ST3B1, HS6ST1, HSD17B11, HSP90AA1, HSPA1B, HSPA4L, HSPE1, HSPG2, HSPH1, HTATIP2, HUNK, HUWE1, HYCC2, HYOU1, IARS1, IBTK, ID3, ID4, IDH1, IDH3A, IER2, IGDCC3, IGF1, IGF1R, IGF2BP2, IGFBP3, IGSF1, IL15, IL6, IL6R, IL6ST, IMPA2, INA, INF2, ING2, INPP5F, INSR, INTS6, IPO7, IPO8, IQGAP3, IQSEC1, IQUB, IRF2BP2, IRF4, ISM2, ITGA4, ITGA6, ITGB5, ITIH5, ITM2B, ITPR1, ITPR3, ITPRID2, JADE1, JADE2, JARID2, JAZF1, JCAD, JPT2, JUNB, JUND, KALRN, KANK1, KANSL2, KATNAL1, KATNBL1, KBTBD6, KBTBD8, KCMF1, KCNC4, KCNJ13, KCNK9, KCTD15, KDM1B, KDM2A, KDM3A, KDM4E, KDM5A, KDM7A, KHDRBS1, KHDRBS3, KIAA0319L, KIAA1191, KIAA1217, KIAA1549L, KIDINS220, KIF13B, KIF1C, KIF20A, KIF21A, KIF23, KIF26B, KIF5B, KLB, KLF11, KLF12, KLF4, KLF6, KLF7, KLHL11, KLHL15, KLHL24, KLHL3, KLHL32, KLK10, KMT2C, KPNA2, KPNB1, KREMEN1, KRT23, KSR2, LACC1, LAD1, LAMA5, LAMC1, LAMP2, LAMTOR4, LAPTM4B, LARP1, LARP4B, LATS1, LBH, LCP1, LDLR, LEF1, LGALS3, LGR4, LIMA1, LIMCH1, LIMK2, LIN28A, LIN28B, LMNA, LMNB2, LMO7, LNPEP, LPIN1, LPP, LRAT, LRIG1, LRP1, LRP10, LRP2, LRP4, LRP6, LRPAP1, LRRC58, LRRC8D, LRRFIP1, LRRTM4, LUZP1, LYN, LYPD3, LYSMD1, LZTS1, MACC1, MACF1, MACIR, MACROH2A1, MAF1, MAFF, MAGEA3, MAGEA6, MAGI3, MAN1A2, MAN1B1, MAP1B, MAP2K4, MAP3K2, MAP4, MAP4K4, MAP7D2, MAPK8, MAPK9, MAPKAP1, MAPKAPK3, MAPRE2, MARCKS, MARK2, MAST3, MAST4, MASTL, MAZ, MBIP, MBNL3, MBOAT7, MCCC2, MCFD2, MCMBP, MCRIP1, MCTP1, MDFI, MDH1, MDH2, MDK, MECR, MED13L, MED19, MED24, MED26, MEIS2, METTL23, MFAP1, MFAP3L, MFHAS1, MFN1, MFSD12, MFSD8, MGAT1, MGAT4A, MGAT5, MGLL, MGRN1, MGST1, MGST3, MICAL2, MICB, MICU1, MID1, MIEF1, MIXL1, MKRN1, MLEC, MLF1, MLLT1, MLLT11, MLXIP, MMAB, MOAP1, MOB3B, MOCS1, MORF4L2, MPP1, MPST, MRPL4, MRPL49, MRPS18A, MRPS27, MRS2, MSH6, MSI2, MSL2, MSX2, MT1G, MT1H, MTAP, MTFP1, MTHFD1, MTHFD2, MTMR3, MTMR6, MTOR, MTPAP, MTUS1, MUC4, MXD1, MYBL2, MYCBP2, MYCN, MYD88, MYH10, MYL12A, MYL6, MYLK3, MYO10, MYO1B, MYO1E, MYO5B, MYO9A, NABP1, NADK, NANOG, NANOS1, NAV1, NAV2, NAV3, NBAS, NBR1, NCK2, NCOA2, NCOA4, NDE1, NDUFA10, NDUFA9, NDUFS1, NECTIN1, NECTIN2, NECTIN4, NEFM, NEK1, NEMP1, NENF, NEO1, NET1, NFE2L1, NFE2L2, NFE2L3, NFKBIA, NFYA, NGDN, NID1, NIP7, NIPAL3, NIT2, NKIRAS1, NKX3-1, NME1-NME2, NME4, NMI, NMNAT1, NMT2, NNT, NOCT, NOD1, NOG, NOS1AP, NPEPPS, NPLOC4, NPTN, NQO1, NQO2, NR2E1, NR2F2, NR2F6, NR6A1, NREP, NRF1, NRG4, NRP1, NRSN2, NSD3, NSG1, NSL1, NT5DC1, NT5DC3, NTRK3, NUCKS1, NUDT3, NUP188, NUP50, NXF1, OCLN, OCRL, ODF2, ODR4, OLR1, OOSP2, OPN3, OS9, OSBPL10, OSER1, OTUD3, OTULINL, OTX1, OTX2, PABPC1, PACSIN2, PACSIN3, PAFAH1B2, PAG1, PAIP2B, PAK4, PALLD, PAN3, PAPSS1, PAPSS2, PAWR, PAXBP1, PBRM1, PCBP1, PCDH1, PCDH11X, PCDH15, PCDH9, PCGF3, PCGF5, PCLO, PCSK7, PDE3A, PDGFRA, PDIA6, PDK3, PDP1, PDRG1, PDXK, PEA15, PEAK1, PEBP1, PEDS1-UBE2V1, PEG10, PELO, PERP, PFKFB3, PFN2, PGCKA1, PGF, PGK1, PGM1, PGM2, PGP, PGPEP1, PGRMC1, PHACTR2, PHAX, PHETA1, PHF13, PHF8, PHGDH, PHIP, PHKA1, PHKG2, PHLDA1, PHLDA3, PHLDB2, PHTF2, PI4KA, PIAS1, PICALM, PID1, PIF1, PIGA, PIK3C2A, PIK3R3, PIK3R4, PITPNC1, PITPNM2, PITX1, PITX2, PIWIL2, PKNOX1, PKP2, PLAA, PLAG1, PLAGL2, PLCL1, PLD1, PLEKHA1, PLEKHA6, PLEKHA8, PLEKHG1, PLEKHO2, PLOD1, PLOD2, PLOD3, PLPP3, PLPP5, PLTP, PLXDC2, PLXNA1, PLXNA2, PLXNA4, PLXND1, PMP22, PNRC1, PODXL, POLE3, POLH, POLR2M, PPARG, PPIC, PPM1B, PPME1, PPP1CA, PPP1CB, PPP1R14C, PPP1R3B, PPP2R1A, PPP2R5E, PPP4R4, PPP6R1, PRAMEF1, PRC1, PRCP, PRDM10, PRDM11, PRDM4, PRDX3, PRDX6, PRELID2, PRKAA1, PRKCD, PROM1, PRPF38B, PRR15, PRR9, PRRC2B, PRSS12, PRXL2A, PSAT1, PSD3, PSMC2, PSMD1, PSMD11, PSMD14, PSMD7, PSME4, PSMG3, PSRC1, PTBP3, PTEN, PTGR1, PTK7, PTP4A2, PTPN12, PTPN3, PTPRF, PTPRK, PTPRU, PURA, PUSL1, PXDN, PXK, PXYLP1, PYGL, QKI, RAB11FIP1, RAB11FIP4, RAB15, RAB18, RAB20, RAB2A, RAB31, RAB34, RAB36, RAB3B, RAB5A, RAB5B, RAB8A, RAB8B, RABEP1, RABEPK, RABL6, RAC1, RACGAP1, RAD21, RAD23B, RALBP1, RALGAPA2, RANBP2, RAPGEF1, RAPGEF2, RAPH1, RASAL2, RASGRP2, RB1CC1, RBBP6, RBBP7, RBFOX2, RBM10, RBM44, RBM47, RBM8A, RBPMS, RCN1, RCN2, RDH11, RDX, REEP1, RETREG2, RFLNB, RFXANK, RGL2, RGMA, RGS16, RGS5, RGS9, RHOBTB1, RHOC, RHOT2, RHOU, RIDA, RIMKLA, RIPK4, RLF, RLIM, RND2, RNF11, RNF125, RNF168, RNF19B, RNF20, RNF24, RNF38, RNF4, RNF44, ROBO1, ROGDI, RPL27A, RPN2, RPUSD1, RRAD, RRAGC, RRBP1, RRN3, RSBN1, RSF1, RSPO3, RTL8C, RTN4, RTN4IP1, RUNX1T1, RXRA, RYBP, S100A14, S1PR2, SACK1F, SACK1G, SALL1, SAMD12, SAMD4A, SAMD8, SAPCD2, SASS6, SATB2, SAV1, SBSPON, SC5D, SCAMP1, SCAMP5, SCD, SCML1, SCYL2, SDC1, SDC4, SDCBP, SDE2, SDF2L1, SEC11A, SEC14L1, SEC16A, SEC23A, SEC24A, SEC63, SEL1L, SEMA6A, SEMA6D, SENP5, SEPHS2, SEPTIN11, SERINC1, SERPINB9, SERPINE1, SERPINE2, SERPINH1, SERTAD2, SERTAD3, SET, SETD3, SF3B3, SFRP1, SGPL1, SH3BGRL2, SH3BP5, SH3D19, SH3PXD2A, SHISA5, SHOC2, SHQ1, SHROOM3, SIAE, SIN3A, SIN3B, SKA2, SKOR1, SKP2, SLC11A2, SLC12A2, SLC12A5, SLC12A8, SLC16A2, SLC16A6, SLC19A2, SLC1A3, SLC20A2, SLC23A2, SLC25A1, SLC25A13, SLC25A16, SLC25A22, SLC25A29, SLC25A46, SLC25A5, SLC29A2, SLC2A1, SLC2A3, SLC30A4, SLC31A1, SLC34A2, SLC35B4, SLC35F2, SLC38A1, SLC38A2, SLC38A9, SLC39A1, SLC40A1, SLC41A3, SLC44A1, SLC45A4, SLC49A4, SLC4A2, SLC4A7, SLC4A8, SLC5A6, SLC6A19, SLC6A6, SLC6A9, SLC7A11, SLC7A2, SLC7A6, SLC7A7, SLC7A8, SLC8A1, SLC9A6, SLCO2A1, SLCO3A1, SLK, SLU7, SMAD3, SMAD7, SMAGP, SMAP1, SMARCA4, SMARCC1, SMC1A, SMIM12, SMLR1, SMPD3, SMTN, SMURF1, SMURF2, SNAI1, SNAPC1, SND1, SNIP1, SNRPN, SNX17, SNX18, SNX2, SNX27, SNX33, SOCS3, SOCS4, SOCS6, SOD2, SORBS1, SORT1, SOWAHC, SOX11, SOX15, SOX4, SOX9, SP8, SPARC, SPATA13, SPATA2, SPATS2L, SPEN, SPIN4, SPINT1, SPNS1, SPRY2, SPTB, SPTBN1, SPTLC2, SPTSSA, SPTY2D1, SQSTM1, SRC, SREBF1, SRF, SRGAP1, SRP68, SRXN1, ST3GAL1, ST8SIA4, STARD4, STARD7, STC2, STIL, STK10, STK26, STK3, STMN1, STON2, STRBP, STRN4, STS, STX11, STX12, STX2, STX6, STXBP1, SUSD2, SUSD6, SUZ12, SV2B, SYNCRIP, SYNJ2BP, SYNM, SYT13, TAF13, TANC2, TANGO2, TAOK3, TAS1R1, TBC1D16, TBC1D5, TBPL1, TBX3, TCEA1, TCF12, TCF20, TCF7L2, TCHH, TCHP, TCL1A, TDRP, TEAD1, TEAD3, TECPR2, TENM3, TENT4A, TENT5A, TENT5C, TERF2IP, TESK1, TESK2, TET1, TET2, TEX2, TFAP2A, TFAP2C, TFCP2L1, TFPI, TFPI2, TFRC, TGFBR1, TGFBR2, TGFBRAP1, THBS2, THRB, THSD7A, THY1, TIAM1, TIMCC, TIMM10B, TIMP4, TIPARP, TJP2, TKT, TLE1, TLE3, TLE4, TLN1, TM7SF3, TM9SF2, TMBIM1, TMCC1, TMED1, TMED2, TMED4, TMED9, TMEM109, TMEM123, TMEM135, TMEM147, TMEM154, TMEM163, TMEM209, TMEM248, TMEM259, TMEM43, TMEM62, TMEM97, TMTC3, TMX4, TNFAIP3, TNFAIP8, TNFRSF1A, TNFRSF21, TNFRSF8, TNFSF9, TNIK, TNRC6C, TOM1, TOM1L1, TOPORS, TOR1AIP2, TOR1B, TOX4, TP53, TP63, TPCN2, TPD52L1, TPM1, TPM4, TPP1, TPST2, TRABD, TRAF6, TRAM2, TRAPPC2L, TREM1, TRIB3, TRIM2, TRIM24, TRIM33, TRIM36, TRIM38, TRIM71, TRIM8, TRIO, TRIP10, TRIP12, TRMT112, TRPA1, TRRAP, TSC22D1, TSKU, TSLIG3B, TSPAN12, TSPAN15, TSPAN18, TSPAN4, TSPYL1, TTC38, TTC39C, TUBA1A, TUBA4A, TUBB, TUBB2A, TUBB2B, TUBB3, TUBB6, TULP4, TUSC3, TWSG1, TXLNA, TXNDC5, TXNL4B, TXNRD1, UACA, UBAP1, UBASH3B, UBE2A, UBE2B, UBE2C, UBE2G1, UBE2G2, UBE2J1, UBE2Q2, UBE2Z, UBFD1, UBL4A, UBQLN1, UBR4, UBR7, UBXN1, UBXN7, UFC1, UGCG, UGP2, UHMK1, UHRF1, ULK2, UNC13B, UNC5B, UNC5C, UNKL, UQCC3, UQCC4, UQCR10, USF2, USP13, USP22, USP28, USP34, USP48, USP7, USP8, USP9X, UTRN, VASH2, VAT1, VAV2, VCAN, VCL, VCP, VDAC3, VEGFA, VENTX, VGLL1, VLDLR, VPS13B, VPS25, VPS53, VSIG10, VSNL1, VTCN1, VTI1B, VWA1, WARS1, WASF2, WASF3, WASL, WDFY1, WDFY2, WDFY3, WDR1, WDR20, WDR47, WEE1, WFDC2, WFS1, WIPF2, WNK3, WNT3, WTAP, WWC2, XBP1, XRN1, XYLT1, YAP1, YARS1, YBX3, YPEL1, YPEL2, YPEL5, YTHDF3, YWHAH, YWHAZ, ZBED1, ZBTB10, ZBTB11, ZBTB21, ZBTB24, ZBTB39, ZC3HAV1, ZCCHC14, ZCCHC2, ZCCHC24, ZDHHC20, ZFAND5, ZFAT, ZFHX3, ZFP28, ZFP3, ZFP36L1, ZFP36L2, ZFPM2, ZFYVE1, ZIC3, ZIK1, ZMIZ1, ZNF136, ZNF140, ZNF182, ZNF211, ZNF224, ZNF229, ZNF230, ZNF266, ZNF277, ZNF292, ZNF331, ZNF335, ZNF436, ZNF451, ZNF473, ZNF490, ZNF530, ZNF555, ZNF584, ZNF597, ZNF618, ZNF652, ZNF654, ZNF701, ZNF705A, ZNF716, ZNF736, ZNF823, ZNF830, ZNFX1, ZSCAN5B, ZYX
